Paper: PMC6397962
Source: Rummagene, which extracts columns of genes from supplementary tables. Genes are given as human symbols even where the study used another organism, and not in the table's order.

Column: SCI2019-7486279.nxml--Gene
Caption: OCT4, SOX2, NANOG, PPARG, FABP4, LPL, OC, OPN, ALP, SOX9, ACAN, COL2A1, and GAPDH (**Table 1**)  List of primers used for quantitative PCROCT4ReverseSOX2NANOGPPARGFABP4LPLOCOPNALPSOX9ACANCOL2A1GAPDH
Genes (12): BGLAP, PPARG, LPL, FABP4, SPP1, COL2A1, SOX9, NANOG, GAPDH, SOX2, ACAN, POU5F1
